Paper: PMC4681521
Source: Rummagene, which extracts columns of genes from supplementary tables. Genes are given as human symbols even where the study used another organism, and not in the table's order.

Column: v1.xml-Table_II-Top_Upregulated_Genes
Genes (10): AQP1 CRABP1 DLX1 HOXA5 NTS PAX3 PNOC RAB3B SFRP1 SIX6
